Paper: PMC9906185
Gene lists read by software from the paper's tables and supplementary files (Rummagene). Names were converted to human gene symbols, whatever the organism studied; row order is not kept.

Column: bmjgast-2022-001003.nxml--Gene_symbol
Caption: NR4A2, SLC2A3, SMAD7, TFNAIP3, RGS1 have previously been reported in the context of IBD (**table 1**)  Top ranking features of the monocytes CD4 T cell gene expression dataset as weighted by the latent factor LF2 which is associated with disease locationNR4A2CSRNP1SLK1FOSBNR4A1NR4A3IL1BCD69PDE4BOSM
Genes (9): CD69 CSRNP1 FOSB IL1B NR4A1 NR4A2 NR4A3 OSM PDE4B
